Paper: PMC9938895
Source: Rummagene, which extracts columns of genes from supplementary tables. Genes are given as human symbols even where the study used another organism, and not in the table's order.

Column: 42003_2023_4559_MOESM3_ESM.xlsx-Supplementary_Data_5-gene_name
Caption: common causes of chick death. In this study, we determined resistance to Salmonella among 3**1**  Supplementary Data 1-11
Genes (366): THSD4 URB1 BRSK1 NAA50 SOD1 TJP1 CGNL1 RNF111 MAPDA ST6GALNAC3 NCAPG FIGN KCNJ6 RPS6KA2 CD86 SCCPDH SCAF4 PLCG2 UNC79 SHANK2 NEDD4 RCC2 NCF4 TSPAN19 DOK5 MTMR7 DGKB WDR3 KIF26A LRRC49 BDKRB2 SAMD10 NOVA1 ROM1 METTL16 NEIL3 FLRT2 CACNA2D1 TOR2A DENND1A TENM2 ZNF384 ANKS1B RABGAP1 FHOD3 ANK3 URM1 RAB14 SP9 TARS3 DNER NDUFAF7 ARL4A CACNA2D2 PAN3 CTDSPL2 INPP5D CNOT11 TMEM170A TMEM268 MPRIP SLC4A10 GOLGA1 MAPKAP1 SGCZ GCG ATP8A1 MYO1E CRPPA IRX5 TRPC3 RAD51B PPP6C CEBPZ LARP6 INSYN2B SPCS3 RHOBTB1 RNF149 WRAP73 APP EPHB2 STT3B NPAS2 ATP10D GCNT3 TSNARE1 CLDN8 EIF3J PRPF6 REEP3 CCT8 RBX1 SAP30 WHRN ESRRG STXBP1 MEOX2 BBS7 DPM2 ZNF512B USP22 GTF2A2 FOXI1 SMOC1 PADI1 VSTM2A MAP2K3 CCNB1 DNAJC12 PDCL DHRS7B SCAI USF3 TM2D3 MEMO1 GALNTL6 PRKD3 FAP SLC31A2 ARPC5L ARHGEF10L ATP6V1G1 CEP44 SAG EP300 QPCT PBX3 CIRSR LCORL LRPPRC AUTS2 NRXN3 TNFRSF13B FLT1 CSMD3 AHCTF1 POMP AKAP6 PLOD2 ADGRD2 APBA2 COBLL1 F11 MKLN1 CFDP1 ANKMY2 FBXO8 TRIP12 LRRTM3 SFT2D3 LIMS2 HEPH FRMPD4 GSN ATP6V1A ALPL PROC TMEM245 DUSP7 CNST MRPS16 CDK9 PTGS1 SH3KBP1 MYO7B ASB5 RC3H2 USP48 NEK10 EPHA7 ZDHHC22 NR5A1 PSMB7 GRIP1 FAM149A VEGFC NUP93 GALNT3 CYP4V2 THBS2 NIBAN2 DAB2IP DPP4 BBS2 ZDHHC2 MINDY2 FPGS GALNT7 POLQ SLC46A3 CTNNA3 PLCB4 LACTBL1 MPHOSPH10 CORIN GABRB2 TTC21B FUT9 PCDH7 SLC30A6 EML5 DCAF5 NATD1 FAM184B CAMKMT SPAG17 SLC7A2 PCDH15 RWDD2B DLC1 PIANP ADAMTS5 OGFOD1 SIDT1 OLFML2A MT3 HSPA5 CALU BRINP1 UBR1 LHX6 BNIP2 ARID5B TPRG1L CTTNBP2 NPAS3 DOCK2 EIF4G3 SCRG1 LHX2 OLA1 CEP43 DHX15 SCN9A NR6A1 NUP214 LMX1B NELL2 TCF12 CIPC ENG MTNR1A DCLK1 HEATR5B PTPRM RHBDD1 TMEM79 RFX7 KLHDC7A AIF1L GABBR2 DPY30 ZBTB26 BAZ2B CAND1 TMEM117 ID4 RNASET2 DISP1 SDHB SPATA4 TMX4 DGKD TIAM1 GMDS TST DMD GPR21 FMN1 PCNX1 ECE1 TLR5 RAP1GAP CNGA1 LTN1 WDR72 GPATCH2 ZBTB6 STRBP HMGB2 CSRNP3 EFHC2 PADI2 RPL35 SDR42E1 STX16 SPAST CDK1 SCN2A TMEM26 RRP9 CREG2 SETD4 HPGD BZW2 EEIG1 HUNK PPARGC1A SIPA1L1 WDR17 RGS6 MVB12B SMYD3 VIT SCN3A RBMS3 ST6GALNAC4 GPM6A NRXN1 TNFSF15 PDE10A GABRA4 WWC1 MT4 CTNNA2 USP16 NPEPL1 ENTREP2 RBM18 RPL31 NDUFA8 SCIN MRPS18A SLTM EVA1C CNTRL FAT1 IRX6 PEA15 ATG16L1 BCAR1 ING4 CEBPZOS SMOC2 SH2D3C DNAH5 KIF26B ASTN2 GAPVD1 TMEM11 MYO3B SULT6B1 GPC5 HAO1 NEK6 HEMK2 CDH13 AK1 MICU3 SIRT1 CACNA1B IGSF21 CERCAM STRN TP73 PTPN14 TFB2M CACNA2D3 ADAMTS20 RABEPK TNFSF8 TBC1D8 VSIG4 TNC NFXL1

Column: 42003_2023_4559_MOESM3_ESM.xlsx-Supplementary_Data_7-Gene_Name
Caption: common causes of chick death. In this study, we determined resistance to Salmonella among 3**1**  Supplementary Data 1-11
Genes (24): TBC1D32 LSAMP PDE3B PTPN5 GALNT18 GLMN SYDE2 BTBD8 GTF2H1 TPH1 HS2ST1 TSG101 TPK1 TEAD1 KCNC1 UEVLD SERGEF OSBPL5 TMEM86A LDHA SPTY2D1 SBF2 PTPRJ HPS5
